Paper: PMC10952070
Source: Rummagene, which extracts columns of genes from supplementary tables. Genes are given as human symbols even where the study used another organism, and not in the table's order.

Column: SC-015-D4SC00064A-s002.pdf-13-Vertical
Genes (6): ATP5PF, F2, F3, F5, F7, F8
